Paper: PMC3838874
Gene lists read by software from the paper's tables and supplementary files (Rummagene). Names were converted to human gene symbols, whatever the organism studied; row order is not kept.

Column: v1.xml-Table_1-Nearest_Gene
Genes (10): BDNF, CCK, CDKAL1, FTO, GIPR, KLF9, MC4R, OCA2, SEC16B, ZNF169
